Gene lists read by software from the paper's tables and supplementary files (Rummagene). Names were converted to human gene symbols, whatever the organism studied; row order is not kept.

Genes (100): AMIGO1 AMIGO2 CADM1 CADM3 CD84 CDH1 CDH11 CDH13 CDH17 CDH19 CDH2 CDH24 CDH26 CDH3 CDH5 CDH6 CDH8 CDHR1 CDHR2 CDHR3 CDHR5 CEACAM1 CELSR1 CELSR2 CELSR3 CLSTN1 CLSTN2 CLSTN3 DCHS1 DCHS2 DSC2 DSC3 DSCAML1 DSG1 DSG2 DSG3 DSG4 ESAM FAT1 FAT3 FAT4 FREM2 IGSF9B ITGB1 L1CAM MPZL2 NECTIN1 NECTIN2 NECTIN3 NPTN PCDH1 PCDH10 PCDH12 PCDH17 PCDH18 PCDH19 PCDH20 PCDH7 PCDH9 PCDHA4 PCDHAC2 PCDHB10 PCDHB11 PCDHB12 PCDHB13 PCDHB14 PCDHB15 PCDHB2 PCDHB3 PCDHB4 PCDHB5 PCDHB6 PCDHB7 PCDHB8 PCDHB9 PCDHGA1 PCDHGA10 PCDHGA11 PCDHGA12 PCDHGA2 PCDHGA4 PCDHGA5 PCDHGA6 PCDHGA7 PCDHGA9 PCDHGB1 PCDHGB2 PCDHGB3 PCDHGB4 PCDHGB6 PCDHGB7 PCDHGC3 PIK3CB PTPRM PTPRT RET ROBO1 ROBO2 TENM3 TRO
Column: oncotarget-08-70617-s002.xlsx-Adhesion_plasma_membrane-Gene_symbol_Uniprot
Caption: in RHAMM high tumors. These and other significantly altered pathways (Figure 5) and genes (**Supplementary data**)

Genes (119): ALCAM CADM1 CADM3 CD2 CD22 CD226 CD274 CD276 CD28 CD34 CD4 CD40 CD40LG CD58 CD6 CD80 CD86 CD8A CD8B2 CD99 CDH1 CDH2 CDH3 CDH5 CLDN1 CLDN11 CLDN14 CLDN15 CLDN16 CLDN2 CLDN23 CLDN3 CLDN4 CLDN5 CLDN7 CLDN9 CNTN1 CNTN2 CNTNAP1 CNTNAP2 CTLA4 ESAM F11R GLG1 HLA-A HLA-B HLA-C HLA-DMA HLA-DMB HLA-DOA HLA-DOB HLA-DPA1 HLA-DPB1 HLA-DRA HLA-DRB5 HLA-E HLA-F HLA-G ICAM1 ICAM2 ICAM3 ICOS ITGA4 ITGA6 ITGA8 ITGA9 ITGAL ITGAM ITGAV ITGB1 ITGB2 ITGB7 ITGB8 JAM2 JAM3 L1CAM LRRC4 LRRC4B LRRC4C MADCAM1 MPZ MPZL1 NCAM1 NCAM2 NECTIN1 NECTIN2 NECTIN3 NEGR1 NEO1 NFASC NLGN1 NLGN2 NLGN3 NLGN4X NRCAM NRXN1 NRXN2 NRXN3 NTNG1 NTNG2 OCLN PDCD1 PDCD1LG2 PTPRC PTPRF PTPRM PVR SDC1 SDC2 SDC3 SDC4 SELE SELL SELP SELPLG SIGLEC1 TIGIT VCAM1 VCAN
Column: oncotarget-08-70617-s002.xlsx-CAM-hgnc_symbol
Caption: in RHAMM high tumors. These and other significantly altered pathways (Figure 5) and genes (**Supplementary data**)

Genes (147): ACTN1 ACTN4 ADAM10 ADAM11 ADAM15 ADAM17 ADAM22 ADAM23 ADAM8 ADAM9 ADAMTS13 ADAMTS5 ADAMTS8 ADGRL1 AFDN ANK3 ANXA7 APC CADM1 CALR CAMLG CCN2 CD151 CD1D CD226 CD2AP CD46 CD9 CDH1 CDH13 CDK5R1 CIB2 COL16A1 COL3A1 COL4A3 COL5A1 CPE CTNNA1 CTNNA2 CTNNA3 CTNNAL1 CTNNB1 CTNND1 CXADR DSP DST ECM2 EDIL3 EGFL6 EGFR EMP2 ERBIN ESM1 EZR FAP FBLN5 FER FERMT3 FGA FGB FN1 FXYD5 GPNMB GSK3B ICAM1 ICAM2 ICAM3 ICAM4 IGF1 ILK ITGA1 ITGA2 ITGA4 ITGA5 ITGA6 ITGA7 ITGAL ITGB1 ITGB1BP1 ITGB1BP2 ITGB2 ITGB3 ITGB5 ITGB7 JAM3 JAML JUP KDR L1CAM LAMA5 LAMB1 LAMB2 LILRB2 LYN MADCAM1 MMP14 MSN NDRG1 NECTIN1 NECTIN2 NECTIN3 NEO1 NISCH NLGN1 NLGN2 NLGN3 NLGN4X NPNT NPTN NRXN1 NRXN2 NRXN3 OLFM4 P2RX4 PKP3 PLPP3 PROM1 PSEN1 PTPRD PTPRM PTPRT PVR PXN S1PR2 S1PR3 SDCBP SELL SEMA7A SFRP2 SRC SYK TBC1D2 TENM2 TGFBI THBS1 THBS4 THY1 TIMP2 TLN1 TNN TNXB TRPC4 TSPAN4 UTRN VCAM1 VCL VWF
Column: oncotarget-08-70617-s002.xlsx-Cell_adhesion_molecule_binding-hgnc_symbol
Caption: in RHAMM high tumors. These and other significantly altered pathways (Figure 5) and genes (**Supplementary data**)

Genes (59): BFSP1 CLIP1 DES DSP DST EIF6 FBF1 GJA1 GPER1 IFFO1 IFFO2 INA JUP KRT10 KRT12 KRT13 KRT14 KRT15 KRT16 KRT17 KRT18 KRT19 KRT20 KRT23 KRT36 KRT4 KRT40 KRT7 KRT8 KRT80 KRT81 KRT86 KRTAP13-2 KRTAP4-1 KRTAP5-5 LDLRAP1 LMNA LMNB1 LMNB2 MICAL1 MNS1 MYO5A NARF NCKIPSD NEFH NEFM NES NRP1 PKP1 PKP2 PNN PRPH SHANK2 SLC1A4 SYNC SYNM TCHP TLK2 VIM
Column: oncotarget-08-70617-s002.xlsx-Intermediate_filament-hgnc_symbol
Caption: in RHAMM high tumors. These and other significantly altered pathways (Figure 5) and genes (**Supplementary data**)

Genes (41): ATM ATR CCNB1 CCNB2 CDC25A CDC25C CDC45 CDC6 CDC7 CDK1 CDK2 CHEK1 CHEK2 CLSPN DBF4 HUS1 MCM10 MCM2 MCM3 MCM4 MCM5 MCM6 MCM7 MCM8 ORC1 ORC2 ORC3 ORC4 ORC5 PKMYT1 RAD1 RAD17 RAD9B RFC2 RFC3 RFC4 RFC5 RPA1 RPA2 RPA3 WEE1
Column: oncotarget-08-70617-s002.xlsx-G2_to_M_Checkpoint-hgnc_symbol
Caption: in RHAMM high tumors. These and other significantly altered pathways (Figure 5) and genes (**Supplementary data**)

Genes (183): AAK1 ADD1 AHNAK AMPH ANAPC4 APP AR BAD BARD1 BCL2 BIRC5 BLM BRCA1 BUB1 BUB1B CANX CARHSP1 CASP8 CASP9 CCNB1 CDC16 CDC23 CDC25A CDC25B CDC25C CDC27 CDC7 CDCA5 CDK7 CEP55 CHEK1 CKAP2 CLASP2 CSNK2A1 CTTN DCTN1 DCTN6 DDX3X DIAPH1 DLG1 DLGAP5 DNM1L DNM2 DNMT1 DUT E2F1 ECT2 EEF1D EFHD2 EGFR EIF4EBP1 EPN1 ERCC6L ESPL1 EZH2 FANCG FEN1 FLNA FOXK2 FOXO1 GAPVD1 GMPS H1-4 HIF1A HMGA1 HMGCS1 HMGN5 HNRNPK IL16 IREB2 IRS2 ITPR1 KAT5 KAT7 KIF11 KIF20B KIF22 KIF2C KMT2E KMT5A KRT8 LATS1 LBR LDHA LIG1 LIG3 LMNA LMNB1 MAP2K1 MAP4 MAP7 MAPK6 MCL1 MCTS1 MDM4 MEF2C MKI67 MPLKIP NAGK NCAPG NCOA3 NDEL1 NEDD1 NIFK NME1 NOLC1 NPM1 NSFL1C NUCKS1 NUCLEOLIN NUMA1 NUP50 NUSAP1 OGFR PALLD PBK PDIA3 PDS5B PHF8 PI4KB PIK3C2A PIK3C3 PIP5K1C PITPNM1 PKN2 POLR1G PPP1CA PRC1 PRDX1 PTPN1 RANBP2 RANGAP1 RB1 RCC1 REPS2 RFC1 RGCC RGPD3 RGPD4 RPA2 RPS3 RPS6KB1 RPTOR RRM2 RUNX2 SAMHD1 SIRT1 SIRT2 SLBP SP1 SQSTM1 SREBF1 SRRM2 SSR1 STIM1 STMN1 TCOF1 TERF1 TFPT TK1 TMPO TOP1 TOP2A TOP2B TP53 TP73 TPP1 TPX2 TSC1 U2AF2 UBAP2L UBE2A UBE2I UBXN2B UGDH UNG USP1 USP14 USP16 VIM WEE1 ZC3HC1 ZMYM3
Column: oncotarget-08-70617-s002.xlsx-CDK1_substrates-hgnc_symbol
Caption: in RHAMM high tumors. These and other significantly altered pathways (Figure 5) and genes (**Supplementary data**)

Genes (23): ACIN1 AIFM1 AKAP8 CDCA5 CDK1 CHMP1A DFFB ERN2 GPER1 HMGA2 NCAPD2 NCAPD3 NCAPG NCAPG2 NCAPH NCAPH2 NUSAP1 PHF13 SMC2 SMC4 TENT4A TOP2A TTN
Column: oncotarget-08-70617-s002.xlsx-Chromosome_condensation-hgnc_symbol
Caption: in RHAMM high tumors. These and other significantly altered pathways (Figure 5) and genes (**Supplementary data**)

Genes (119): AGGF1 AKT1 ANG ARNT B4GALT1 BAD BMP2 BMP4 BMP5 BMPR1A BMPR2 C5AR1 C5AR2 CAV2 CCL11 CCL2 CCL24 CCL26 CCND1 CCR3 CDH13 CDH3 CTNNB1 CXCL12 CYBA CYP7B1 ECM1 EGFL7 EGFR EGR3 ERBB2 EYA1 F3 FGF10 FGF2 FGF7 FGF9 FGFR2 FGFR3 FLT4 FOXP1 FOXP2 FZD7 GAS1 GLUL GRN HIF1A HMGB2 HPN HRAS HTR2B HYAL1 IGF1 IHH IL6 IQGAP3 ITGB3 JAML JUN KDR KIF3A LAMB1 LAMC1 LRG1 MAP2K5 MED1 MTOR MYC NME1 NME1-NME2 NOD2 NODAL NOTCH1 NR4A1 NRARP NRP1 NRP2 OSR1 OSR2 PDCD6 PDCL3 PDGFB PLXNB3 PRKCA PRKD1 PRKD2 PROX1 RICTOR RPTOR SCG2 SCN5A SEMA5A SFRP1 SHH SMO SOX11 SOX9 SRSF6 STXBP4 TACR1 TBX18 TCF7L2 TEK TGFA TGFB1 THBS4 TNFSF12 TP63 TWIST1 VASH2 VEGFA VEGFB VEGFC VIP WDR48 WNT2 WNT5A ZNF580 ZNF703
Column: oncotarget-08-70617-s002.xlsx-Epithelial_regulation-hgnc_symbol
Caption: in RHAMM high tumors. These and other significantly altered pathways (Figure 5) and genes (**Supplementary data**)

Paper: PMC5642581
